Paper: PMC10832104
Source: Rummagene, which extracts columns of genes from supplementary tables. Genes are given as human symbols even where the study used another organism, and not in the table's order.

Column: 12920_2024_1811_MOESM1_ESM.docx-1-Name
Genes (50): IL36A, IGFBP3, IDO1, SPINK7, POPDC3, MMP12, A2ML1, KRT4, MMP10, ENDOU, TMPRSS11E, CLCA4, SCEL, HPGD, MMP7, SPINK5, ECM1, GBP6, CRCT1, ANO1, TMPRSS11A, KRT17, S100A7, MMP13, CEACAM7, PLA2G7, MAL, SEMA3C, CALB1, MMP3, SCIN, CRNN, NELL2, MMP1, TGM3, MUC21, SPP1, INHBA, LAMC2, CRISP3, CCL20, KRT78, RHCG, CXCL11, CXCL10, MMP9, CXCL8, TMPRSS11B, DYNAP, CXCL13

Column: 12920_2024_1811_MOESM1_ESM.docx-2-Name
Genes (47): KRT24, LAMC2, CLCA4, MUC4, SPRR3, CST1, KRT13, CRNN, MMP11, MMP10, MMP1, CRISP2, PSCA, PADI1, GPRIN1, MAL, CXCL11, TM4SF19, MSR1, MMP12, PRR4, COL1A1, POSTN, LYPD2, MMP3, FAM3D, PRH2, CAPN14, SERPINB11, TMPRSS11B, KRT4, KRT16, ZG16B, KRT6B, MAB21L4, STATH, CA9, CTHRC1, CXCL10, MMP7, SPINK5, MUC5AC, TGM3, SPP1, PTHLH, KRT14, KRT17
